Paper: PMC10590745
Source: Rummagene, which extracts columns of genes from supplementary tables. Genes are given as human symbols even where the study used another organism, and not in the table's order.

Column: mmc1.docx-2-Gene_sample
Genes (5): ESR1 ESR2 GAPDH GNRH1 GNRHR
